Paper: PMC11410958
Source: Rummagene, which extracts columns of genes from supplementary tables. Genes are given as human symbols even where the study used another organism, and not in the table's order.

Column: 41467_2024_52551_MOESM1_ESM.pdf-7-Unnamed_2
Genes (21): ATG2B, ATG4A, ATG7, BAX, BBC3, BUB1, CCNG1, CDC20, CDKN1A, E2F1, FAS, GADD45A, GAPDH, MDM2, MYC, PMAIP1, PTEN, RRM2B, SIRT1, TIGAR, TP53I3

Column: 41467_2024_52551_MOESM1_ESM.pdf-8-Unnamed_2
Genes (30): ATG2B, ATG4A, ATG7, BAX, BBC3, BUB1, CCNG1, CDC20, CDH1, CDKN1A, E2F1, FAS, GADD45A, GAPDH, IGFBP3, IGFBP7, MDM2, MYC, NANOG, PIDD1, PMAIP1, POU5F1, PTEN, RRM2B, SERPINE1, SIRT1, TIGAR, TNFRSF10D, TP53I3, ULK1

Column: 41467_2024_52551_MOESM1_ESM.pdf-18-Gene
Genes (31): ATG2B, ATG4A, ATG7, BAX, BUB1, CCNG1, CDC20, CDH1, CDKN1A, E2F1, FAS, GADD45A, GAPDH, IGFBP3, IGFBP7, MDM2, MYC, NANOG, PIDD1, PMAIP1, POU5F1, PTEN, RRM2B, SERPINE1, SFN, SIRT1, SOX2, TIGAR, TNFRSF10D, TP53I3, ULK1

Column: 41467_2024_52551_MOESM4_ESM.xlsx-Fig_4d-Fig_4d
Genes (15): ALDOC, ANGPTL4, BEST1, BNIP3, BNIP3L, CA9, HFE, IFI6, INSIG2, NDRG1, OLFM2, PFKFB4, PPFIA4, RIMKLA, SPRY1
